Paper: PMC8847320
Source: Rummagene, which extracts columns of genes from supplementary tables. Genes are given as human symbols even where the study used another organism, and not in the table's order.

Column: v1.xml-Table_3-Gene_Name
Genes (29): ADAP1 CFAP46 CIB1 DNAH10 DNAJB6 DNAJC15 EHD4 EYA2 FCRLB FKBP11 GLIPR2 ISLR ISOC2 LDHC MAP4K3 MROH6 OLFM4 OSGIN1 PHLPP2 PIGF PPP4R2 PSME3IP1 SEC24C SLC16A3 SLTM TMEM131 ZFP90 ZNF559 ZNF706

Column: v1.xml-Table_4-Gene_Name
Genes (9): ANKRD54 ARFGAP1 CLDN9 CRISP2 NRP2 PDK1 RNF39 S100A13 VWDE
